Gene lists read by software from the paper's tables and supplementary files (Rummagene). Names were converted to human gene symbols, whatever the organism studied; row order is not kept.

Genes (10): CTNND2, GJB6, LAMB4, SAMD5, SOX9, THBS1, TM9SF3, TNC, TRPS1, TYR
Column: v1.xml-Table_1-Gene

Paper: PMC6135256
